Paper: PMC12720460
Source: Rummagene, which extracts columns of genes from supplementary tables. Genes are given as human symbols even where the study used another organism, and not in the table's order.

Column: 40842_2025_259_MOESM1_ESM.docx-8-Expousre
Genes (6): CD244, TGFA, FGF19, IL5, CCL19, CXCL10
